Paper: PMC4022614
Gene lists read by software from the paper's tables and supplementary files (Rummagene). Names were converted to human gene symbols, whatever the organism studied; row order is not kept.

Column: pone.0097571.s002.doc-0-Table_S2_Annotated_genes_differentially_expressed_in_CVID_only_after_IVIG_treatment_3
Caption: infusion, in particular 9 and 26 transcripts resulted, respectively, to be up- and down-regulated (**Table S2**)  Annotated genes differentially expressed in CVID only after IVIG treatment. (DOC)  Click here for additional data file
Genes (33): ABCB1 B3GAT1 CD226 CLEC4E CXCL2 DAB2 EGR1 EGR2 EHHADH ERBB2 FANCF FCAR FCGR3B FOSB GCLM HIPK2 HRH4 IFIT5 IL16 KIR2DL2 KLF4 KLRF1 LAX1 MSMO1 PAM PDGFRB PIGN PPM1A RGS3 STAT4 VDR VNN1 ZNF135

Column: pone.0097571.s001.doc-0-Table_S1_Gene_expression_in_CVID_before_and_after_IVIG_treatment_1
Caption: patients, in particular 31 and 46 transcripts resulted, respectively, to be up- and down-regulated (**Table S1**)  Gene expression in CVID before and after IVIG treatment. (DOC)  Click here for additional data file
Genes (77): ALDH1A1 ANKRD12 ANPEP ATM B4GALT6 BST1 CACNA2D2 CCR3 CD14 CD247 CD36 CD37 CD38 CLC CLEC5A CSF3R CXCL8 CXCR2 CXCR4 DGKA DUSP1 ELOVL6 ENPP4 EPHB6 FADS2 FASLG FCGR3A FKBP1B FLT3LG FOLR3 GALNT10 GAS1 GFOD1 GLDC GZMB HDC HLA-DRB1 HPGD IGFBP7 IL2RB IL4 IRF5 JUNB LEPR MRC1 MS4A2 MTMR2 NCR1 NEK1 NPC1 NUAK1 NUDT11 PAPSS2 PDZK1IP1 PEX12 PLA2G4C PLEKHA1 PON2 PRKAB2 PROCR PTPN12 PTPN4 RAB27B RGS1 RHOBTB3 RPL14 SGSH STEAP4 TBX21 TCN1 TKTL1 TNFAIP2 TNFRSF17 TNFRSF25 TYMP YES1 ZFP36
